Paper: PMC7934233 (part 4 of 5)
Gene lists read by software from the paper's tables and supplementary files (Rummagene). Names were converted to human gene symbols, whatever the organism studied; row order is not kept.

Column: 13059_2021_2293_MOESM4_ESM.xlsx-DE_Fibroblast_TUBA1Blo_CD9lo-genes
Genes (1509): TXNDC15, PSMD8, TXN, COPS4, AKR1C1, RPA3, MGLL, IDH3G, SNRPD1, SERPINB6, NACA, TMEM134, SDF2L1, SFPQ, COX7A2L, EPRS1, LSM4, EBNA1BP2, SMARCB1, ANPEP, SMIM30, LUC7L3, H1-2, HEBP1, ATP5F1A, EIF1AX, PABPC1, SSU72, RPN2, PSME2, PAK2, ATP5PB, KPNA2, BEX3, DPP4, TUBA1A, HACD1, PPIE, FBN1, NIFK, NT5C, TECR, UQCRC2, CHMP2A, PPP1R11, EEF1B2, VBP1, ATP5MG, COX17, NAA20, HNRNPR, NAGK, SFT2D1, LUM, TANK, MCUR1, DAB2, PLGRKT, CCN5, CHID1, ACADVL, OLFML3, FLNC, RRP7A, VPS35, CDIPT, CCT6A, IFITM3, NME4, PRPF8, ACTG1, SYNGR1, HMGB1, MMP14, WIPI1, IFT20, CTTN, UQCC3, MAP1A, LHFPL6, MINDY2, SUPT16H, KIF5B, SH3GL1, MVP, COL6A3, TUBG1, SLC35B2, SCD, DYNLRB1, SNAPIN, FCGRT, LAYN, PLAUR, OXLD1, SON, TNC, SNRNP70, CLTC, GNG5, S100A10, DDX46, CENPF, LDLR, PABPC4, CSNK1A1, FSTL1, COMT, SELENOT, ATP5MJ, SSR2, BCAS2, TPBG, GOLGA4, ECM1, SLTM, RPN1, PSMC2, EIF3F, ROCK1, ANKRD28, UBE2L6, GABARAPL2, HDAC2, ATP5MK, CLPP, PCOLCE, CTSC, SLC25A3, CAMTA1, ANXA7, CCDC25, YWHAE, TUBB4B, TMEM167A, LAMTOR4, LMO7, OPTN, PPP2CA, BRD4, LSM1, CTSB, NAXE, PRXL2C, MIF, SRSF9, KRT10, ST13, SRM, DCXR, OSTF1, ARPC5L, APMAP, DESI1, BSG, AGTRAP, LAGE3, CBX3, C1S, GNAI3, SPCS2, CRYAB, SF3B1, HSPA5, MANBAL, FBLN5, TMA7, SLC25A6, JUNB, TPM1, SNX6, TMEM230, GPNMB, CAPN2, ATP2B1, RALA, PDIA6, PSMC4, STUB1, FAM162A, MAGOH, SNRPB2, COL1A2, TUBB2A, SNRNP25, CUTA, ARPC5, NUDCD2, MGST1, CDK2AP2, COPRS, GLRX3, POLR2K, NME3, RACK1, BBLN, AURKAIP1, LAMTOR1, SRP9, ATP5PF, CCN1, TARS1, TSPAN5, GLRX, PSMD2, GYPC, FIS1, LARP1, ITGB1, CHD4, GCLM, TMEM179B, PYURF, GRINA, PSMG2, DDX21, ERLEC1, COA8, AXL, TBCB, ARFGAP3, POLR2L, PRPF31, DHX9, TPI1, MFAP5, LARP6, GLRX5, CRTAP, ZNF106, SRSF7, PCLAF, C1QBP, SDHC, ETFA, PDAP1, FAM114A1, JTB, ATP6V1F, ID3, PDLIM2, SLIT3, SPCS1, IPO5, SHC1, APRT, H2AZ1, SNRPF, TERF2IP, NAPA, HLA-B, DEF8, UBE2D3, CRIP2, MRPS33, NUCKS1, SNRPC, PRRX2, SYF2, FIP1L1, MMP1, ARPC1A, SPG21, SRSF5, ATP5MF, COPS9, CREB3L1, DNAJB11, UBE2I, VAMP3, TMEM219, UBE2V2, CCNI, CBR3, RAD21, CCDC90B, FEZ1, NUCB2, SLBP, MAP4, CYBRD1, SLFN5, ADK, S100A16, PSMB8, CSTB, UXT, SELENOM, DCTN2, TOR1A, MYOF, DNPH1, AP3S1, EIF4A3, VPS25, ATP5ME, MANF, CCNG1, HM13, RALY, BCAP29, VAMP5, ROCK2, THRAP3, ZC3H15, TM2D2, OXA1L, ATP6V0E1, PLD3, EMP2, FLOT1, TCF25, ANAPC16, MAGED1, PCBD1, PRELID1, PDLIM7, RNF7, TXNDC17, GPX8, SMPD1, MATR3, MPC2, NEDD8, NDUFB9, KANK2, UBE2N, SNX17, KDELR3, LDHA, PSMD11, EBP, RAB10, CARS2, TM2D3, MSN, PSMC5, ACAT2, LTAP1, PTGR1, DEGS1, PRSS23, IFI16, SLC25A11, TMEM126B, IGFBP6, POLR2J, LSM10, ZNF511, TRIR, METTL9, EEA1, CCDC12, MALSU1, DEK, RNF115, EMG1, TYMS, EEF2, KPNB1, BASP1, HNRNPK, P4HA2, XRN2, GAS6, BCL7C, MRPL34, COLEC12, EIF2AK4, ARF4, ATP1B3, UTP11, MRPL41, AK1, DUSP23, TAX1BP1, SNX2, HINT2, CCM2, ERGIC3, DHX29, GGH, MAD2L2, BTF3, TAF1D, LGALS3, CEBPD, TOP1, UBE2F, TIMP1, CCDC80, RNF213, LOX, GLUL, MAP3K20, DUSP1, CPNE1, XRCC6, LRP1, MRPS23, PRAF2, EEF1A1, THY1, RSRC1, OAZ1, CNPY2, GLIPR1, MRPL12, PEA15, ABHD14B, SERPINF1, CHCHD10, ILK, CALR, VDAC3, NSMCE1, GIPC1, PTTG1IP, WDR1, VPS26A, VCP, PAICS, GRN, FGF5, UBXN1, MTCH1, METAP2, AP1S2, MAP7D1, S100A4, ZFP36, RNASEH2C, MAGED2, TMEM9B, MRPL17, EIF4G1, RTL8C, TEX264, PSMB1, UAP1, EVA1A, BAZ1A, HECTD1, PPIG, EIF3E, MZT2B, AEBP1, MESD, SNRPA1, SMC3, VGLL3, DPP7, HLA-A, COPS3, DPH3, SMDT1, RBCK1, PDCD5, CISD2, TMBIM6, KARS1, SKIC8, RTF1, TWF2, MORF4L1, RRBP1, SH3BGRL, NME1, ST6GALNAC6, AHNAK2, FILIP1L, CCT4, EIF4G2, KDSR, PGK1, SLC3A2, SSR3, CDKN2C, SAT1, JPT1, CMPK1, SF3B5, MRPL3, BRI3, CDC42, PRPF40A, CHURC1, ANP32B, IFT43, IFT25, ATP2B4, SEPHS2, VAT1, MACF1, PTX3, TMED1, MRPL18, MRPS11, EIF3I, GLMP, PARK7, HMOX2, EIF5B, RTL8A, STMP1, CAVIN3, MRPS21, FAM20C, REEP5, IGBP1, FDFT1, SNRPB, SH3BGRL3, COPS8, GNB2, YWHAH, PSME1, MGST3, TM9SF3, SRP72, CMC2, TPR, SAC3D1, DUT, TMEM258, LRPAP1, DDX18, EI24, EIF1B, BUD23, RAB13, IRAK1, ESD, UFC1, TAX1BP3, SCPEP1, NDUFS8, VDAC1, HDLBP, RBM17, CRABP2, CITED2, WDR83OS, EID1, TNFRSF1A, RNASEH1, H2AZ2, THBS1, MXD4, UBXN6, MT1E, GOLIM4, SMIM26, GRSF1, TUSC3, FXR1, MYDGF, S100A3, CAVIN1, NTAN1, ZFP36L1, SOCS3, CINP, CDKN1A, NTMT1, SUMO1, TUBB, CORO1B, RRAGC, UQCR10, SNX3, LRRC59, PXMP2, CBX5, PHLDA1, DKK3, PRDX4, CALM1, MPV17, CLDN11, TIMP3, SERPINH1, EWSR1, PSMD14, C12orf57, SSBP1, IER2, ATG101, MED8, COX14, PCNA, TCEAL4, TRAPPC2L, HDGF, POLE4, PIN4, DAZAP2, ARHGAP29, ARPC2, EIF4H, SNX5, FUCA2, MRPL15, RBMX, ACTN1, UBE2L3, MRPS10, OCIAD1, ALKBH7, CD47, SYAP1, PTMA, HMGB2, PRDX3, P4HB, LSM2, POLR1D, YTHDF2, YWHAQ, UBE2B, EIF3B, DAP, CEBPB, PODXL, RTCB, HIGD2A, ZBED11, NDUFS3, TIMM17A, SSRP1, SARAF, FBL, NQO1, SMIM11, SOD2, BIRC5, MRPL16, KDELR1, AK5, SGCE, EIF2S1, ADIRF, STXBP6, ARPC3, PTPN11, STMN1, HNRNPU, SH3GLB1, ZNF32, RAB5C, NDUFB5, ATP6V0B, EMC8, CD109, HLA-C, CBR1, EIF4B, RTF2, CDC42EP3, DST, NOL7, SLX9, RGCC, RHOBTB3, H2BC12, ACTB, GUK1, ATG3, GADD45GIP1, MRPL11, IFNGR2, TXN2, FBLN1, H3-3B, ISCU, PFN2, SNAI2, DYNLL1, CAST, PSMG3, SRRM1, LAMC1, ANXA2, MRPS34, MMP3, CD99, DTD1, HNRNPA2B1, IQGAP1, ZNF207, VIM, PGLS, FBXW5, CDC42EP2, DDOST, RHOC, ARPC4, CCBE1, PFDN2, FHL2, TMSB4X, VASN, PFDN5, SMIM14, PIH1D1, PUF60, PTS, SLC25A1, ACOT7, MRPS6, TIMM8B, SELENOK, CCDC34, POLD4, COX6B1, RCN3, PKM, DCTN3, MRPL21, EIF6, CD9, C1orf122, SIVA1, MRPL9, TEN1, NEU1, AP1S1, TAGLN2, PAFAH1B3, COX5B, NQO2, HMGN1, MIEN1, COMMD7, UBE2J2, NDUFV1, TIAL1, SLIT2, MMP2, NT5C3B, RARS1, RAB1A, FKBP1A, LYRM4, HIF1A, DAD1, COL6A1, SERBP1, PRDX2, ILF3, CMTM6, OSTC, ID1, MYL6B, U2AF1, SELENOS, PLIN2, FAM174C, JOSD2, PLPP3, APLP2, MRGPRF, MAPKAP1, FOSB, UBA1, GPX1, DHRS7, SH2D4A, EIF3A, NUDC, PPP1CA, CYB5R3, DYNC1LI2, HMOX1, ANGPTL2, NANS, UFD1, RNF11, TMEM160, HAX1, BRK1, DDT, PDCD2, MCTS1, SERP1, UBL5, PSMD1, MGAT4B, COX7B, TMEM147, CCSER2, CRELD2, PSAP, PPP1R7, TGFB1, PRDX5, AKR7A2, PEPD, NDUFA1, POLD2, ECI2, EIF2A, INSIG1, TRAPPC4, ATP5MC2, UQCRQ, MRPL40, MYL12A, GREM2, THBS2, LAMTOR5, SERPINE1, TMOD3, EIF3D, MYL9, ARHGAP18, RBPJ, TOMM7, TUSC2, PPIB, ACOT13, TSC22D4, LOXL1, SSR1, HSPD1, PSMG1, IGFBP3, EIF5, NSFL1C, ANXA6, LAPTM4A, CCDC124, CD44, FAAP20, NIBAN2, NOP56, LEPROT, PDXK, ILF2, TSG101, RRAS2, CZIB, REX1BD, PMF1, BAG1, PDHB, NDUFA2, MYH9, GSPT1, TIMP2, LPXN, PSMB5, ORMDL2, HNRNPD, COXFA4, ECHDC1, SEC62, SUGT1, FADS1, PFN1, TIMM50, NPC2, TPM2, SNW1, PMP22, PLEKHO1, YIF1A, ISG15, TOMM20, ARLN, TXNDC9, PERP, TPGS2, DDX5, TUBB6, ANXA1, COA6, AHSA1, DYNC2I2, ASPH, MDH1, POLR2H, COPB2, ASAP1, NOP53, TMEM106C, DCTD, GTF2H5, BAD, CALM2, TRIAP1, NUDT1, ACTN4, PTTG1, SPON2, TUFM, FKBP8, NDUFV2, DPY30, SDHB, EMD, FSCN1, TMEM47, HTATIP2, FLYWCH2, HINT1, PPCS, CFL2, CCT2, DUSP14, HNRNPDL, GGNBP2, AKR1B1, AP2S1, NDUFB7, LSM5, CLIC1, POLR2G, SAT2, SNRPE, TMEM14A, SRSF2, KHDRBS1, PSMB3, CTNNA1, UBB, SNX7, CCT5, RAB32, ERG28, TFG, SERF2, TRAM1, MRPL28, OAT, PSMC3, SMARCA4, SDCBP, COX16, TCEAL9, ANAPC13, MCRIP2, TKT, GBE1, TCEAL8, COL8A1, SDC2, NDUFA10, DSTN, IFI27L2, COL3A1, RNPS1, SAE1, CCT3, MAP1B, PIGT, DNTTIP1, MRPL55, RTN3, ERH, TSPAN4, ECHS1, EEF1D, ACAA2, HARS1, NUCLEOLIN, ZC3H13, SNRPD3, CLTB, STC2, PAM, GRPEL1, ZFAND5, CCDC85B, POP7, COPS5, PPP1R15A, BAX, NUPR1, C1R, SERINC1, NAP1L4, SLC25A5, CD320, MARCKS, RGMB, FOSL1, ADSL, DDX1, GREM1, PARP1, GSTM3, UGP2, HACD3, EIF3L, TCF4, NOSIP, SPTBN1, ARMCX3, DCAF6, PWP1, ZFYVE21, SRP14, CAT, LSM3, MRPL32, ZDHHC3, BAZ1B, LY6E, MAF1, ATF4, CCT8, PHAX, LIMA1, PSMC6, CCND1, LARP7, ADAM9, COX7A2, RBBP7, GNAI2, PA2G4, ZNF706, HNRNPA3, POP5, DSEL, PSMA1, BCLAF1, SMIM29, MPZL1, IGFBP4, U2SURP, COMMD4, RUVBL2, CHMP3, CLEC2B, PLEKHJ1, ZEB1, TMEM14C, FTH1, CIB1, HOMER3, LTBR, ITPA, BUB3, TIMM10, ANKRD12, PNRC1, NELFE, SLC25A39, UBA52, DNAJC19, MRPS18C, NPM1, PDIA3, ATP5F1E, CKLF, TK1, NDUFS5, CXCL12, NRBP1, CLEC11A, CAV1, DGCR6L, TALDO1, YBX1, SLC35B1, NRN1, NFIC, RBX1, IER3, PPP1R12A, SUCLG2, TP53I3, WDR45, TMSB10, TAF7, CYC1, YIPF5, KIF1B, PLP2, ITM2B, NPDC1, RBM25, PCBP2, EMP3, STING1, SRSF3, DPM1, TFDP1, MAP1LC3B, FBLN2, CHPF, SRSF4, EMC7, CSDE1, BTG1, SUB1, COL6A2, FDPS, QPRT, SH3KBP1, RANBP1, DMAC1, PTRHD1, METTL5, PSMD12, NDN, NDUFB10, AHNAK, ZNRD2, HSP90AB1, ADRM1, CDK4, IMPDH2, MRPL47, TUBA1C, FAU, RAB9A, RABAC1, DYNC1H1, TOMM40, RAB5IF, SVBP, ITGB5, NAE1, DBNL, TNFRSF12A, SELENOW, TXNRD1, WDR18, HEXA, COX7A1, YIPF3, MED28, GPX4, MRPL14, CENPW, CARHSP1, MGMT, RDX, PBDC1, ATP5F1C, NR3C1, YBX3, AOPEP, CWC15, G6PD, HDAC1, MFF, KLHDC2, ARL3, PSMD4, RAB4A, NR1H2, CHTOP, REEP3, CAPZB, HSP90B1, MMP24OS, SCCPDH, TIMM9, COA1, VCL, SET, IDH3B, DDX39A, ATP6V1G1, OST4, SYNCRIP, AKT1S1, HSPA4, UFM1, FN1, RHOA, SRI, EIF4A1, ARL1, PSMB2, HSD17B10, TMEM248, CCT7, PSMA5, NUDT21, SMIM20, SPCS3, TMED10, GLG1, CDC123, SYPL1, IMP3, LPP, COL1A1, CAP1, PHPT1, NEK6, ELAVL1, NDUFA13, GLT8D1, NUBP2, MGAT1, SNRPG, SNX9, TRAPPC1, CYCS, PLOD3, ADM, SUCLG1, BLOC1S1, SQSTM1, MDH2, CHPT1, EIF1, MAP2K2, NBEAL1, LACTB, UBXN4, HNRNPH3, DERA, XRCC5, PGP, PLIN3, BOD1, MTIF3, EEF1E1, ABRACL, REV3L, PRR13, ARGLU1, PSG5, COX6C, ABL2, SEC61G, DTYMK, HNRNPA1, CPNE3, CAMLG, SMIM7, RRAGA, LMNA, ID2, BNIP3L, NICOL1, S100A6, TMEM98, YIF1B, STOM, RAC1, RNF181, AKR1C3, B2M, ATP5F1B, EMC3, AAMP, MRPL33, MRPL19, HNRNPM, VPS29, TTC3, MRPS7, SAR1A, DRAP1, SF3B2, ISOC2, DYNLT3, NDUFAF8, SAR1B, PSMB9, NENF, BLVRB, LITAF, MORF4L2, PXDN, LMAN1, PSMA4, MED4, PPM1G, RAP1A, ATP6AP2, RTN4, LAMA4, HSPB3, NOP10, GRHPR, ACTR1A, HTATSF1, SEC11A, HNRNPC, RALBP1, ALDOA, GLO1, CCN2, CHCHD2, RUVBL1, CAPG, NUDT5, UROS, ERCC1, LAMP1, SPART, DRAM1, TPM3, SRSF11, RBM42, GRB2, SHISA5, UQCRH, AKAP12, TMED9, PTGES3, TAF9, ACTR2, HNRNPUL1, OS9, STK17A, DNAJC8, ZNF580, PHLDA3, UCHL1, GNAS, PDIA4, HSPA8, DHCR24, ELOB, RNH1, MACROH2A1, COX6A1, CFL1, MRPS18B, TGIF1, ARPC1B, TIPRL, EXOSC7, XBP1, GTF3A, QSOX1, SMS, MRPL24, CKS2, SOD1, PPA1, S100A11, PRKDC, MRPL22, ACTA2, LRRFIP1, GDI2, HNRNPAB, LRP10, NDUFB2, HLA-E, AK2, PHB1, ZNF428, RSL24D1, OSBPL8, COPE, MYL12B, THOC7, PSMD6, TPT1, FUS, PSMA7, RTRAF, CNN3, MYL6, PSMD13, YWHAB, PTGES2, COPB1, TXNDC12, ROMO1, PSMA3, BLVRA, POMP, PCMT1, CLIC4, PSMB6, HRAS, NDUFA9, CNIH1, ASAH1, CYB5A, PSMD7, RAB34, NCOR1, NDUFA11, RND3, HSP90AA1, BZW2, GTF2F2, EMP1, CBX1, URM1, RAB31, ZNHIT1, RAN, NFIX, SF3B6, CTSD, SRRM2, GNG11, SEC13, C12orf75, CDKN3, RBM8A, COX4I1, ATXN10, PNN, PRMT1, PCBP1, TGFBI, GNPDA1, CYSTM1, CTSK, HSD3B7, PSMB7, COX7C, KXD1, SMC4, FTL, MCUB, MEA1, ATP6V1E1, DNAJA1, ADI1, KTN1, ATOX1, PSMD3, HNRNPF, IKBIP, ISLR, SDHA, HERPUD1, BLOC1S2, C9orf78, HTRA1, FAM177A1, RSRC2, PPP1CC, ELOVL1, G3BP1, EIF4A2, SELENOH, PTGIS, AMZ2, GAPDH, CD59, TMEM123, RAB7A, HMG20B, IK, MRPL13, CD151, TCP1, NBL1, SGCB, SURF1, DERL2, ENO1, VTI1B, TRA2B, COQ4, SSB, PPDPF, C19orf53, PTMS, FGF7, MKKS, LGALS1, PLAC9, TUBA1B, TMEM208, VCAN, CCDC50, SLC16A3, BZW1, CTSZ, UACA, GPC1, ACAT1, UQCRFS1, TAGLN, PSIP1, EIF3H, COMMD6, CTNNAL1, STEAP1, BBX, PHF14, CORO1C, FARP1, CACYBP, CTSA, SEC61B, HPS1, IL6ST, CARD19, POP4, FKBP3, TRIM28, MOXD1, DNMT1, SURF4, RAB3B, COPS6, IFITM2, ZDHHC4, TMEM243

Column: 13059_2021_2293_MOESM10_ESM.xlsx-Sheet1-Gene
Caption: identified 42 (21.2%) significant eSNP-fibroblast type interactions at an FDR of 0.05 (Additional file **10**)  Additional file 10: Table S9. eQTLs that demonstrate SNP-cell type interactions
Genes (40): XRRA1, DAB1, PFDN5, PGD, LXN, ERAP2, ZNF846, POLR2L, PIGP, C1QTNF6, TRERF1, BICRA, LDLRAP1, ENPP2, SSC5D, SPSB2, SEPTIN1, CPNE1, ZNF880, MARCHF2, LIAT1, TTC32, GBP3, QPCT, DNPH1, ZC3H7A, DNAJC15, RAD51, GTF2H5, ENOSF1, POMZP3, LRRC15, CCZ1, DAPK2, METTL27, MT1M, POLR1D, METTL26, PEX39, CAP2

Column: 13059_2021_2293_MOESM5_ESM.xlsx-iPSC_FTLhi_ENO1hi-genes
Caption: identify cell type-specific eQTLs in an unbiased manner, we generated scRNA-seq expression profiles of 83,98**5**  Additional file 5: Table S4. Differentially expressed genes in specific iPSC types
Genes (516): SCNM1, DBI, LITAF, RABL6, DDB1, PHF14, UTP6, TUBA1B, DNAJC9, SMC6, GNAS, ELOB, POLR2L, ACSL3, CYBA, COXFA4, RRP15, GPX4, LMAN1, HERPUD1, PHB1, BTF3, SRSF7, PODXL2, ASNS, DCXR, USP14, PITHD1, DPH3, GGH, ZC3H15, PDIA4, TPM4, HNRNPA1, RNF167, TAX1BP1, PSMC6, RABGGTB, PPP2CA, LDHA, KIF20B, ROCK1, NPM3, SNRPD1, TDP2, MANF, LDHB, PHB2, MEST, TPR, THRAP3, TPI1, MED10, PDIA6, SERPINH1, RAN, SOX2, NSFL1C, CXADR, HSP90AB1, ATP5F1D, RPA3, HNRNPD, MORF4L1, DHX36, XRCC5, ACTL6A, NUCKS1, BAZ1A, NSL1, CSNK2B, MCUR1, ALDOA, MSH6, TARDBP, C1orf35, AIMP1, NEDD8, FTL, PSAT1, RUVBL1, AKIRIN2, SUMO2, JAGN1, HSPE1, ATP5PO, NPM1, RBM39, ARL6IP1, RDH14, SON, GGPS1, GPM6B, UQCRB, DNAJC2, PCNP, LSM3, CLSPN, PPM1B, IDH3B, OAZ1, LSR, BAD, EI24, PARP1, SELENOS, PRDX5, PPIG, CCAR1, PSMD14, SCAF11, GNAI3, PPIA, EEF1B2, TRMT10C, LCK, PPP1R12A, ACTG1, PYURF, PCLAF, PPCS, HMMR, MRPS6, CERS2, ATP5F1C, ENAH, NOP53, SLC25A5, GID8, NACA, UBE2A, SUDS3, GADD45GIP1, IMPDH2, NHP2, SLC25A39, MYC, SLC29A1, TUBB, SLC38A2, PLK1, RCN1, THY1, NDUFB6, SLC25A6, ATP6V0B, RSF1, WDR18, COX4I1, NDUFB4, HLA-C, SDHD, STRBP, CCDC137, ATP2B1, ATP5F1E, ANP32E, TMEM18, BDH2, NOP10, WFDC2, KRAS, ISCA1, LTA4H, PDIA3, ID1, SMARCC1, ABRACL, PYCARD, ENO1, MPHOSPH10, DKC1, CCT6A, PIMREG, EMC3, RHOA, GAL, PDLIM1, PCBP2, EIF3G, EIF2A, DHX9, GPX3, XRN2, GOLM1, SEC63, ADISSP, TTC1, GRTP1, SDAD1, SNRPG, CEBPZ, EIF3F, BRIX1, ZNF581, CRIPTO, ZC3H13, MTDH, ALKBH7, GSTP1, ORMDL1, TPGS2, TMA7, COX6B1, SNRPC, GSTT1, TXNDC12, CENPW, SKP1, DDRGK1, LSM7, NRBF2, UBC, CCT8, ATP5MC1, SIVA1, NUP42, FTH1, SELENOW, PRDX1, MITD1, CALR, DERA, H2AJ, APOE, NOP56, ATP5MK, SUCLG2, H4C3, NMRK2, DSTN, SLC16A1, PNN, NFE2L3, LSM4, FLAD1, COX7A2, ORC4, WDR77, DLD, MDH1, TUBB2B, GCHFR, LYAR, ARGLU1, PDPN, PAK1IP1, TMX1, ARL6IP6, DMKN, BCAS2, HSBP1, HMGA1, RNF34, FNTA, HADH, PSMB1, RBM3, ATP5MG, POR, RACK1, COX7C, ELP5, SLC25A33, PABPC1, PRDX2, LGMN, SFPQ, TRIAP1, NTAN1, DDIT4, PWP1, C1GALT1, SERP1, EIF3L, EDF1, NUDT22, KNSTRN, CCZ1, SLC25A3, PFDN5, UPF3B, MIF, SEC62, CDK1, DNAJC15, TMSB4X, SELENOH, SREK1, MT2A, HNRNPH1, ARPC1A, YBX1, FAU, MCUB, TUBA1A, FERMT2, DAP3, TFG, PRDX4, NQO2, RARRES2, SLC25A4, SRP14, MRPL51, LMO4, MYH10, HMGN3, ZNF24, PSMB7, L1TD1, TKT, CCN1, NME4, EEF1D, MCM6, RND2, MTAP, CLDN6, YBX3, SMC4, PSMD12, ARL6IP4, HSPA5, PSMB6, MRPL27, SUB1, FBL, MRPL11, NDUFA12, UQCRH, MACROH2A1, CCDC47, PPID, SEC11A, SNW1, TPM1, CD9, LAMTOR4, ARPC5L, YY1, CCND1, CTSC, APMAP, SFRP1, PRDX3, MRPS7, AHCY, UBE2G1, EIF5, THYN1, TPT1, PPDPF, SNRPD2, LAPTM4B, EIF4E2, MLF2, SRPK2, EIF3H, MSH2, FUCA2, CAVIN3, UBE2J2, SNRPD3, EIF1, ATP5MC2, PRELID1, PTN, TAGLN, MAF1, ZNHIT1, CUTA, TUBA1C, GTPBP4, GAPDH, RABAC1, GPX1, TGS1, EEF1A1, NDUFAF4, COQ5, TXN, U2AF1, TMX2, EMC7, MTX2, EIF3E, CCNG1, GEMIN7, STOML2, DHX15, BRK1, SMIM15, MYL6B, ANAPC15, ESF1, C1QBP, PFDN2, MPHOSPH8, RALA, PIF1, DEGS1, NDUFS8, AHSA1, FLOT1, SLC39A1, VIM, RCN2, HACD3, PSMB5, SRSF11, UTP4, TIMM10, PAFAH1B1, ENSA, POU5F1, SMC3, ARL2, RSL1D1, PGRMC2, FKBP1B, HMGN1, ITM2B, H3-3B, COX5A, SH3BGRL3, NUDC, UNC50, ATP5MC3, C19orf53, SRSF5, COA3, LUZP1, JARID2, AIF1L, CLDN7, C12orf57, PPAT, TIMM13, SERF2, PTMA, IGBP1, TMSB10, SQLE, CSRP2, TRMT112, ELP6, SLBP, TMEM165, ATRX, COX7A2L, BAX, RBM17, RAB13, MT1X, ANKRD11, RPP25L, FKBP1A, DNAJB11, KLHL23, EEF2, CARHSP1, FAM50A, HIF1A, CBR1, ANAPC11, UNC119, UQCR10, H2AZ1, PLAAT3, PPP1CB, UBE2C, TIMM8B, COA1, AKAP9, TNNT1, RNF126, UQCC3, NPC2, YEATS4, PSMB3, ACTB, HSP90B1, TSG101, AATF, MARCKS, SEC61B, SMS, WDR83OS, RDH11, CFL1, OST4, PFN1, MCM7, APRT, HLA-A, PMAIP1, DEK, RAC3, TMEM160, EIF4A1, PEBP1, POMP, IFRD1, EXOSC8, CCDC112, EIF3K, UBA52, MYL6, TMEM70, CLNS1A, DPH2, HSD17B12, EBP, DLGAP5, SSB

Column: 13059_2021_2293_MOESM5_ESM.xlsx-iPSC_FTLlo_BST2hi-genes
Caption: identify cell type-specific eQTLs in an unbiased manner, we generated scRNA-seq expression profiles of 83,98**5**  Additional file 5: Table S4. Differentially expressed genes in specific iPSC types
Genes (1047): WFDC2, ACAT2, TCERG1, CAP1, TRAP1, SUCLA2, LSM3, CIAPIN1, EHMT2, ARL5A, SRI, TMEM14B, RPN1, GLOD4, ATP5F1D, PDLIM2, ABRACL, MRPL36, ANP32A, RND2, DPM2, PTRHD1, CLTB, HIGD2A, CCDC124, TDRP, EIF5, INTS11, TPT1, GFER, HSPA5, GDI2, METAP1, CSTF3, PTMS, ASNSD1, MRS2, SUMO1, RBBP4, COA4, EEF2, AP2S1, HLA-A, TRA2B, CLSPN, HSD17B12, NFE2L3, ATP5MG, ECI2, BCAP31, PSMB3, NOP58, ARPC2, BUB3, CDC123, BAD, SALL2, YBX3, ZDHHC3, GCA, CDC5L, PSMD4, PPHLN1, TMEM160, COPZ1, STMN1, DHCR24, CMPK1, STMP1, RANGRF, MEST, FBL, CCT4, VRTN, SERPINH1, NUCKS1, BSG, GAR1, SNX3, THOC6, RAC3, MYO10, BOD1, ATP6AP2, USP1, SOX4, MRPL41, AGPAT1, DNAJB11, MRPL55, CHLSN, VAT1, TRAPPC1, UFC1, CMTM7, LITAF, GPX3, ENO1, THAP11, POLR2E, HSPA9, MRPL54, TBCB, B2M, CDK1, TXN, BLOC1S1, TMCO1, METTL9, RALY, KIF22, DAXX, COX14, PPP2CA, NARS1, SRP14, NUDT22, SLC25A39, NAXE, GULP1, MRPL51, PIH1D1, NUSAP1, CKS2, SSNA1, RRP1, MAD2L2, MRPL44, HMGA1, HPF1, SNRPB2, HSP90AA1, RHNO1, VCL, PRR13, VCP, ATP5F1E, PTGES2, TUBA1A, HMGCS1, ALG8, SUMO3, SNF8, TMEM258, TOMM40, FXR1, RRAS2, YWHAH, ACTG1, SH3BGRL3, HAT1, CNOT7, SOD2, SOCS1, BLOC1S2, PCBP2, CARHSP1, VRK1, TSR1, HADHB, NDUFB2, VDAC3, DKC1, SPINT2, USP14, EIF3A, SUPT16H, ECH1, RTN3, LYRM4, IFRD2, BABAM1, XRCC6, MIDN, POLDIP2, TMSB10, CNDP2, ODC1, GNAS, LARP1, AIF1L, MCM7, DHX15, HSF1, UROS, NASP, ZNF706, PPP4R2, ISCA1, ANP32E, UBE2S, MICOS13, HMGN3, MEA1, UTP6, PRPF38B, TMEM208, NMRK2, UBE2T, PSMC2, ELOF1, CCND1, DGCR6L, AIRIM, SNU13, SCD, EIF3B, FABP5, FUS, UBC, ZFAND1, ATP5PB, CNN2, XBP1, NR2F6, DYNC1LI1, EGLN2, GGPS1, SELENOH, BST2, NQO2, PAK1IP1, NPC2, LAMTOR1, TUBB2B, TMSB4X, ATP1B3, DEF8, CHCHD7, IER2, MDH1, MITD1, SERP1, VPS26A, HNRNPUL1, LIMD2, ANXA5, RNF7, EIF4EBP2, SEMA6A, FDFT1, MGST3, PSMD6, PRDX3, ID1, TMA7, PCNA, MRPL11, EIF3L, SREK1, DLGAP5, BCL2L12, HNRNPF, TBCA, LYPLA1, ENSA, POLR1D, ADK, EXOSC8, DDOST, MCM4, MFAP1, ALKBH7, COPS9, POLD2, TRIR, ATOX1, TMEM9, PUS1, TMEM50A, PERP, BCL7B, COMMD6, CPVL, DSTN, PA2G4, POLR2F, ANKRD39, PIF1, PRDX5, LAGE3, TSPAN3, NAA10, NBEAL1, EIF4B, DERA, IDH1, DUSP12, PRDX1, NSD3, PSMA4, SLC25A1, PSMA3, SURF2, CAVIN3, EWSR1, PCCB, COXFA4, TPD52, CTPS1, OCIAD2, STX10, SNRPB, DARS1, C1orf122, POLR1F, RPA2, NDUFA2, AP3S1, AIG1, PHGDH, CENPV, PDLIM1, ANAPC5, FANCL, SLC2A1, DPH2, UTP11, ELOB, DGUOK, POR, CLDN7, MRPL15, RFC4, RNH1, FASN, MRPS9, L1TD1, HNRNPR, SSBP1, HCFC1R1, LAMTOR2, UQCR10, SUCLG2, TXNDC12, CNPY2, BRD3, PDHA1, ANP32B, PYCR2, SYPL1, FADS1, UNC50, CCT2, NAA15, HARS1, OAZ1, MGME1, ARPC5L, FIBP, TSFM, SKP1, ACTB, RRM1, DAP3, DDX27, COX6B1, WDR12, PEX19, SHISA5, HSP90B1, HM13, SDC2, CTSC, KRT10, PGAP2, TMUB1, MANF, FARSA, CTSV, CHMP1B, ZSCAN10, SDHB, RRP9, MANBAL, LMAN1, PPIG, GNL3, CCT5, HMGN1, SEC61A1, MZT2B, NDUFAF4, ZNF511, RAB4A, LAPTM4A, PSAP, RTCB, ZNF738, DPM1, HSPA14, SCAND1, CCDC85B, LAMTOR4, MRPL14, NPM3, CXXC5, EIF3I, PTP4A1, PTGES3, SF3B6, TJP1, MATR3, KHDRBS1, LDHB, CRABP2, NDUFS7, ARL1, HSPD1, PKM, PUF60, SFRP1, FBXO2, EID1, LGMN, MSH6, EMC9, RNPS1, EDF1, GEMIN6, THRAP3, ALDH9A1, PRMT5, DLD, JARID2, MPST, HIKESHI, EIF4A3, CCDC90B, SGTA, CDC6, HDAC3, EMC7, PSMC4, SPCS2, SRSF9, YARS2, DCPH1, PDCD2, SF3B5, MED28, CHCHD5, NUDC, FGFR1, NOP53, TNIP2, COX4I1, JTB, ACADVL, GIPC1, DDX24, SERF2, FAM174C, DMKN, NOC2L, UBXN1, FAAP20, MAF1, RBBP7, ABCE1, CSE1L, RDH11, LSM4, POU5F1, DHCR7, IK, ZDHHC4, MPHOSPH10, RNF26, COA1, USO1, HACD3, BEX3, GYPC, MOB4, HAUS1, TMED2, CRIPTO, MRPL23, EIF3J, AATF, YY1, SLC25A3, CAPZA1, SLC25A5, HDLBP, NENF, NONO, CCNB1IP1, MKKS, PPDPF, NDUFS4, PLRG1, ZNHIT1, SAT1, MCRS1, NACA, RBCK1, SSU72, FH, SAP18, DNAJA1, COX5B, PLA2G12A, PSMD11, MSMO1, FDPS, SELENOW, SMS, ALG3, XRCC5, NRBP1, BUD31, H2AJ, PRMT1, RBMX, LSM10, SSB, NREP, NTMT1, MRPL12, TARBP2, TRAPPC2L, YIF1A, SNX2, FAM177A1, HNRNPK, CIAO2B, MRPS26, GNB1, CHGA, NEDD8, CCT8, MLF2, EMC4, BPHL, OST4, CCZ1, CENPN, MRPL47, SUMO2, RBM8A, ERG28, ABT1, ISOC1, TYMS, MORF4L1, TMX2, AP1M2, CCT6A, PRELID1, TNFRSF12A, UQCRH, SAFB2, EEF1B2, PLEKHJ1, CAPZB, RUVBL1, RWDD1, EEF1D, LAPTM4B, NR6A1, TEAD2, JPT1, TOMM7, RARS1, EMD, STAU1, COMMD5, ATP5MK, MORF4L2, DDX1, C19orf53, EIF3F, SRSF7, GRAMD1A, MRPS16, RSRC2, LCMT1, FTH1, CBR1, HMMR, FUCA2, ARL6IP1, DDIT4, MYL9, FAU, RABL6, RCN2, BAG1, U2AF1, LAP3, TSLIG1, ACOT13, EIF3H, SRRM1, CENPH, SLC25A4, GAL, KXD1, RACK1, MRPS34, PIN1, TBPL1, TRAF4, MAPKAPK5, RANBP1, MAP1LC3B, PAICS, NDUFB10, ADM, BID, MCUR1, ATP5PF, FTL, PRDX2, CCDC47, RTN4, GPX4, MSH2, GUK1, SPG21, SRM, HSPE1, DNAJB6, PTGR1, NUDCD2, PMPCA, STARD7, DBN1, MT1X, SBNO1, PTS, NDUFB7, UBE2C, ADISSP, GEMIN7, ACP1, GSTP1, GDE1, CHCHD10, HSPA4, ANAPC13, MYBL2, REXO2, TERF1, DNMT3B, DEGS1, PHLDA1, VPS4A, VPS29, H3-3B, POLR2J, FEN1, PDHB, HELLS, MRPL57, HLA-B, LSM7, EIF4A1, ANAPC11, PGK1, TMED10, AHSA1, RPP30, COMMD7, NXT1, ACTR3, BRIX1, MDH2, RNASEH2B, PDLIM7, NSMCE4A, ZNF207, NUP54, FKBP1A, CACYBP, NOP56, APLP2, METTL26, NOP10, LBR, NOL11, ATP5F1A, CCNB1, UBE2E3, EMC6, SNW1, TAF9, APH1A, TLCD1, NME4, C12orf75, YBX1, SYNGR1, CLDN6, PPAT, COX7A2L, OAZ2, ARF5, CLU, TMEM223, NAE1, STUB1, SMIM15, MPHOSPH8, EI24, DCAF13, ANXA2, SPNS1, PDIA4, STOML2, MKI67, BRK1, FXN, PSMD3, ZRANB2, PSMD2, EMC8, PSMA5, TUBA1B, CALD1, SLC16A1, ATP5MC1, TMBIM6, SF3B4, CFAP298, SPATS2L, PFN1, BCAS2, SRSF11, HMGCR, SRRM2, AIMP1, UBAC1, PYURF, C8orf33, H2AZ1, PCMT1, PSMB2, EEF1A1, CRABP1, ILF2, MTHFD2, CHCHD1, UQCC3, FASTKD4, CALM2, ATIC, RAB5IF, ZNF593, ATP5MC2, CALM3, VTI1B, MAD2L1, UBE2L6, UBE2F, COTL1, PFDN5, RAC1, MTCH1, EIF3K, MRPL4, NHP2, EBNA1BP2, PDIA6, MPG, CLPP, GNPNAT1, SRSF5, SET, TMEM141, UBA52, FKBP8, IWS1, ARL6IP4, ATF4, SLC25A6, PLIN3, ZDHHC12, NOB1, PSMC3, PODXL, ESD, COX8A, KLHDC3, ARG2, TIMM10, POP7, POLR2I, SIGIRR, SIVA1, S100A10, SLC3A2, CDC34, ANAPC15, MAGED2, DUSP23, TIMM13, LGALS1, DUSP6, ACSL3, CDIPT, COPS5, ORMDL2, HIBCH, AURKAIP1, KHSRP, MTA3, UQCRQ, RNASEH1, CCNB2, HRAS, KIF1A, RPF1, NME1, THY1, GFUS, PSMG4, VPS25, TMEM134, PGRMC2, POMP, TAGLN, GAPDH, PCID2, SUPT4H1, REX1BD, COX7C, ZNF581, NDUFB11, APRT, TARS1, IDI1, SLC39A1, HINT2, TMEM97, PABPN1, CHCHD3, CYBA, C1orf21, POLE4, PEBP1, STIP1, FKBP3, EXOSC7, GCHFR, TUSC2, FEZ1, UQCRB, ZC3H14, ADRM1, CYB5A, MARCKS, SMAP1, CCNC, GTF3A, CD9, SNRNP70, SCG5, HSBP1, SF3A3, IMP4, CSNK1E, SDCBP, MYL6B, HNRNPH1, PAIP2, ZFP42, GPR160, PYCARD, APEX1, MRPS12, PPIA, TSPAN6, ATP5ME, FOXH1, GNAI3, GADD45GIP1, PPT1, ID2, SWI5, ISCU, RPN2, AMD1, LSM2, RAN, UBE2D2, UBE2I, MZT2A, ZWINT, CCT3, TOMM22, CALR, MIB2, TMED3, COX7A2, SRSF3, GTF3C6, CPSF3, TPR, PSMD14, SF3B1, PGP, MAL2, CAPZA2, NSL1, DPH3, PLAAT3, ADH5, SMIM20, HNRNPU, NTAN1, MCM6, RBPMS2, FKBP1B, HEBP2, TSR3, TPM1, ITM2B, VCF1, ACTL6A, PTN, TCF7L1, DNAJC19, BOLA3, HNRNPA2B1, PSMD12, PLS3, HDAC2, STK25, PPIE, IFITM3, ATG5, MBD4, NUBP2, MLST8, CCNI, E2F4, HOOK2, DDX5, ZC3H13, POLR3G, SKA3, SMIM7, CUEDC2, ATP6V1F, POLR3H, SNRNP25, PSMG3, HNRNPH3, VKORC1, LEO1, H2AZ2, NOP16, MT2A, TOP1, SERBP1, VDAC1, COX20, HNRNPM, PLPP2, SLX9, ARF6, G3BP2, USP10, BBLN, TMEM203, GGCT, KATNBL1, DNTTIP2, GNL2, UCK1, APOC1, EIF4EBP1, MFGE8, PSMC6, VBP1, PDAP1, TMEM14C, TLE5, TIMM17A, NT5DC2, PABPC1, PSMA7, PRPF40A, TIMCC, IARS1, PNN, MIF, RBM25, HINT1, COQ5, MGST1, FXYD5, PTMA, NUCLEOLIN, SNRNP40, SPCS3, EIF2S1, SEC61B, UBB, ACAT1, ARL6IP5, TADA3, CYP2S1, PDZD11, ALDH7A1, BEX4, PMVK, CA14, BAX, TPM3, SMC4, PYCR1, GSTT1, PPIB, TMEM219, CRLS1, TNNT1, ITM2C, TUBB, DNAJC8, H4C3, NDUFAF8, PDIA3, ATP5F1B, SRSF4, G6PC3, PHPT1, LDHA, SSR3, PRPS1, CDC20, SMIM12, COPS6, HMGB2, POLR2L, GPX1, TMEM147, RAB34, YTHDF2, MRPL27, AAMP, ITGB1BP1, FUBP1, HSP90AB1
